Paper: PMC9265318
Gene lists read by software from the paper's tables and supplementary files (Rummagene). Names were converted to human gene symbols, whatever the organism studied; row order is not kept.

Column: cancers-14-03280.nxml--RBP
Caption: most, mapping to 13 RBPs. The complete list of circRNA–RBP interaction is presented in **Table 3**  RBPs predicted to bind in the studied circRNAs and their described functionsAGO1AGO2EIF4A3ELAVL1 (HuR)EWSR1FMR1 (FMRP)FUSIGF2BP1IGF2BP2IGF2BP3LIN28ALIN28BPTBP1U2AF2 (U2AF)
Genes (11): EIF4A3, EWSR1, LIN28B, AGO1, IGF2BP2, IGF2BP1, IGF2BP3, LIN28A, PTBP1, AGO2, FUS
